Paper: PMC5390468 (part 1 of 2)
Gene lists read by software from the paper's tables and supplementary files (Rummagene). Names were converted to human gene symbols, whatever the organism studied; row order is not kept.

Column: 12263_2017_Article_559.nxml--Gene_symbol
Caption: Overlapping genes discussed in the text of this manuscript are also listed in Table **3**  Overlapping in vivo and in vitro DEGs and selected IPEC-J2 effector genes from ZnO, rye and amoxicillin datasetsZFP36L2MT1AHBEGFNRG1BMP2NGFHMOX1SERPINE1IL6IFNL1IL1AIL8IL21HOOK3PTENZFYVE16CCKNOGMUC(17)TNFFSTRICTORDDIT4MUC(4)MUC(13)B3GALT1OSER1ZBTB17MID1IP1STMN1EREGCLTAARPC1AHK2PDK1EDN1NPPAMID1
Genes (35): ARPC1A, B3GALT1, BMP2, CCK, CLTA, CXCL8, DDIT4, EDN1, EREG, FST, HBEGF, HK2, HMOX1, HOOK3, IFNL1, IL1A, IL21, IL6, MID1, MID1IP1, MT1A, NGF, NOG, NPPA, NRG1, OSER1, PDK1, PTEN, RICTOR, SERPINE1, STMN1, TNF, ZBTB17, ZFP36L2, ZFYVE16

Column: 12263_2017_559_MOESM3_ESM.xlsx-Table-S3-Additional_file_3_Table_S3_Full_names_overlapping_DEG_s_expressed_in_vivo_and_in_vitro_ZnO_rye_and_Amoxicillin_interventions
Caption: nine unique DEGs from which three were part of an overlapping pathway (Additional file **3**)  Table S3. Full names of overlapping DEGs expressed in vivo and in vitro ZnO, rye and amoxicillin interventions. (XLSX 12 kb)
Genes (31): ACSL3, ACTR5, BRD1, CCK, CPSF6, CSAD, DMBT1, EIF2AK2, FA2H, FOS, FUBP1, HOOK3, IFIT5, LYSMD3, MID1IP1, MUC17, OSER1, PPP1R3C, PTEN, RARA, REV3L, RPL19, RPL5, SGTB, SLC2A6, TIMP2, TMTC3, TPBG, ZBTB17, ZFP36L2, ZFYVE16

Column: 12263_2017_559_MOESM2_ESM.xlsx-1_Zinc_gene_lists-Gene_lists_for_Zinc
Caption: DEGs with a fold change (FC) of **2**  Table S2. The expression data, and derived list of DEGs, used for functional analysis of the ZnO, rye and amoxicillin in vivo, and IPEC-J2 in vitro interventions. (XLSX 292 kb)
Genes (160): ACIN1, ACSS3, AFDN, ARID5B, B3GNT5, BCL10, BCL6, BMP2, BTG2, C1orf116, CABLES1, CCN1, CDKN3, CFLAR, CHAC1, CSAD, CSF2, CXCL2, CXCL8, DDIT3, DDIT4, DNAJB1, DUSP5, DUSP6, EDEM1, EDN1, EGR1, ELOVL7, EPHA2, ETV3, FAM120C, FBXO32, FGL2, FOS, FOSB, GCLM, GDF15, GNAT2, GNE, GOLT1B, GPCPD1, H2BC18, H4C16, HBEGF, HLA-DQA1, HMOX1, HS2ST1, HSPA1A, HSPB8, HSPH1, ID1, ID2, IER3, IER5L, IFFO2, IFNL1, IL1A, IL6, INHBA, IRF1, JMJD6, JUN, KDM7A, KLF10, KLF4, KLF6, KLF9, LMO4, LSM5, MAFF, MAP3K8, MARCHF8, MBIP, MCL1, MEIS1, MFSD2A, MLLT11, MT1A, MTUS1, NAB2, NAT8, NBN, NDUFB8, NEDD9, NFE2L3, NGF, NPPA, NRG1, NUAK2, OSGIN1, OXTR, PALM2AKAP2, PANK3, PDCD7, PGAM1, PHLDA2, PIAS2, PLAU, PLEKHG3, PLK3, PNRC1, PPP1R3C, PPP1R9A, PRDM1, PWWP2B, PXDC1, RABGEF1, RAP2A, RGS2, RPL12, RPS23, S100A11, SAT1, SCNM1, SEMA7A, SERPINC1, SERPINE1, SERPINH1, SFPQ, SLC2A4, SLC30A1, SLC38A2, SMUG1, SMURF1, SNAI1, SOCS3, SOX9, SPMAP1, SPTY2D1, STOML3, STRBP, SUSD6, TCF21, TFAP2C, THBD, TICAM1, TLR6, TNFAIP3, TP53BP1, TPRKB, TRIB1, TRMT6, TRPV2, TRUB1, TXNIP, UBTD1, VMP1, WDR17, ZBTB2, ZBTB24, ZFAT, ZFP2, ZFP36L1, ZFP36L2, ZNF16, ZNF219, ZNF565, ZNF792, ZNF814, ZYX

Column: 12263_2017_559_MOESM2_ESM.xlsx-1_Zinc_gene_lists-Unnamed_4
Genes (678): A1BG, AAR2, ABCC8, ABTB2, ACADM, ACKR3, ACTA1, ACTA2, ACTR5, ADAM9, ADM, ADM5, ADPRH, AEN, AFG2B, AGBL3, ALKBH2, AMMECR1L, AMOT, ANGEL2, ANGPTL4, ANK1, ANKIB1, ANKRD17, ANKRD26, ANKRD37, ANKRD50, AP2A2, APCDD1L, APLP2, APOA2, APTX, AREG, ARGLU1, ARHGAP21, ARHGAP31, ARID5B, ARIH2, ARL10, ARMC5, ASPN, ASXL1, ASXL2, ATP8B1, BBS10, BCO1, BEST2, BHLHE41, BIRC3, BLCAP, BMP4, BNC2, BNIP3L, BPTF, BTG2, C12orf43, C2orf42, C6orf132, C6orf47, CA9, CANT1, CASP1, CBLB, CBX2, CCDC43, CCDC77, CCDC97, CCL20, CCN1, CCNJ, CCR4, CCSER2, CD47, CD9, CDC23, CDC25A, CDC42EP3, CDC6, CDCA7, CDK10, CDK12, CDK5RAP2, CDKN1A, CEBPD, CELA1, CENPM, CETN2, CFAP276, CFAP70, CHD2, CHD8, CHSY1, CLDN1, CLIC2, CLK2, CLN8, CNOT9, CNTD1, CNTN6, COG8, COPS7B, CPLX3, CPT1A, CRNKL1, CSGALNACT2, CSKMT, CSRNP1, CSTF2T, CTNNB1, CTSL, CXCL2, CXCL8, CYB561D1, CYB5D2, CYB5R2, CYP19A1, CYP1A1, DCAF4, DCBLD1, DCUN1D2, DDIT4, DDN, DDT, DDX18, DDX54, DDX55, DDX6, DESI2, DGCR8, DHX16, DHX35, DHX8, DMBT1, DNAAF2, DOCK1, DOLPP1, DPH3, DPT, DTL, DYRK2, E2F3, EDC3, EDEM1, EDN1, EDN3, EDRF1, EEF1A2, EEF1E1, EFNA1, EGLN1, EGLN3, EID3, EIF1AD, EIF2S2, EIF4A2, EIF4E2, ELOVL7, ELP6, EMSY, ENTPD7, ENTREP1, EPB41L4A, EPC1, ERAP2, ERMARD, ERO1A, ERRFI1, ETFA, ETFDH, EXOSC3, F11R, F2R, FA2H, FAM107B, FAM120B, FAM124A, FAM13A, FAM13B, FANCI, FASTKD5, FBXO32, FBXO33, FBXW4, FEM1A, FEN1, FERRY3, FGF21, FKBPL, FLRT2, FMR1, FOS, FOXA1, FOXP1, FUNDC2, GABPB1, GABPB2, GABRG3, GADD45G, GALNS, GAR1, GATA2, GATA3, GBP1, GCOM1, GDF15, GDNF, GLIS2, GMPPB, GPATCH8, GPCPD1, GPR107, GPR37, GPT2, GRB10, GRB7, GRM4, GSK3B, GTF2F1, GTF3C4, GTF3C5, GZF1, H1-1, HBEGF, HK2, HMBS, HMGCR, HNRNPCL1, HOMER2, HOOK1, HOXA13, HPS6, HS3ST6, HSPA14, ID4, IER3, IFT80, IL1A, IL1RN, IL21, ILF3, IMP3, INSIG2, INTS7, IQSEC2, IRF2BP2, ISG15, ISG20L2, ITGA5, ITM2B, IVL, JADE1, JAZF1, JMJD4, JTB, JUN, KANK4, KANSL1, KAT6A, KATNAL1, KBTBD3, KBTBD7, KCTD20, KDM3A, KDM5B, KDM7A, KEAP1, KHDC4, KIAA0232, KIF3A, KLF1, KLF15, KLF3, KLF6, KLHL11, KLHL17, KLHL36, KPNA1, LARP4, LATS1, LCMT2, LEMD3, LGALS9, LIN52, LOXL2, LPIN2, LRATD1, LRATD2, LRP8, LRRC1, LRRC14, LRRC8C, LRRFIP1, LSM8, LYZ, MAP2K1, MAP3K8, MAP4K3, MARS2, MC1R, MCF2L, MED1, MED20, MEST, METTL16, METTL23, MFAP1, MFSD11, MGA, MGLL, MID1, MIDEAS, MIOX, MIS18A, MLLT10, MMP23B, MOAP1, MOCS3, MPZL1, MRPL33, MRPL52, MRPS12, MSX2, MT-ND1, MT-ND2, MT1A, MTO1, MTSS1, MUC4, MX1, MXI1, MYLIP, MYO16, MYO1A, NABP1, NAMPT, NAV1, NCDN, NCOA1, NCOA5, NCOA6, NDRG1, NDST1, NEDD4L, NEDD9, NFIB, NFIL3, NFKBIA, NKRF, NLRP2, NMNAT1, NMT1, NOA1, NOG, NOLC1, NOP2, NOPCHAP1, NOSTRIN, NR2F2, NRBF2, NRG1, NSD1, NSDHL, NVL, OFD1, OLFML2A, OSBPL3, OSGIN1, OSR2, OXT, P4HA1, PABPC1L, PALLD, PALM2AKAP2, PALMD, PALS1, PAM16, PANK1, PARD3B, PAX2, PCDH10, PCDH7, PCK2, PCLO, PDE4A, PDK1, PDK3, PDLIM5, PEAK1, PEX11A, PEX6, PFKFB3, PGBD1, PGK1, PHGDH, PHKG2, PHLDB1, PIGV, PINX1, PITPNA, PKD2, PLAC9, PLAT, PLAU, PLEKHF1, PLK2, PLOD2, PLPBP, PLPP6, PMAIP1, PMVK, PNRC1, POLD3, POLH, POLR1C, POLR3H, POP4, POP5, PPBP, PPP1R10, PPP1R3B, PPP1R3C, PPP1R9A, PPP2R2C, PPP3CB, PRC1, PRDM1, PREX2, PRICKLE2, PRMT6, PRNP, PROSER3, PRR3, PSAT1, PSEN1, PTGDR2, PTK7, PURB, PUS1, PUS3, PVR, PYGO1, RABGGTA, RADX, RAP1GAP, RASA4, RASL11B, RASSF8, RBKS, RBM25, RBM38, RBM4, RBM47, RBM4B, RBM6, RCC2, RCCD1, REL, RETN, RGMB, RICTOR, RIOK2, RIT1, RMI2, RNF14, RNF144B, RNF169, RNF31, RNF41, RNPC3, RORA, RPL12, RPL32, RPLP0, RPS10, RPS12, RPS15, RPS18, RPS23, RPS27, RPUSD2, RRP36, RRS1, RSPH3, RUNX1T1, RUNX3, S100A2, S100G, SACS, SAMD4A, SAT1, SATB2, SAV1, SCML1, SDF2L1, SEC22B, SEC22C, SENP5, SERINC4, SERPINB9, SERPINE1, SETX, SF3B1, SFMBT1, SFPQ, SFSWAP, SFXN2, SFXN3, SGO2, SGSM1, SH2B2, SHMT2, SIK3, SIRT4, SLC16A7, SLC22A13, SLC22A7, SLC25A19, SLC25A27, SLC25A44, SLC29A3, SLC2A6, SLC2A8, SLC35B3, SLC35C1, SLC35D1, SLC3A2, SLC40A1, SLC4A11, SLC7A7, SLC8B1, SLCO4C1, SLX4, SMG5, SMG6, SMG8, SMIM7, SMOC2, SNAPC5, SNX11, SOCS4, SOX2, SPATA2L, SPHKAP, SPI1, SPRTN, SRF, SRSF1, SRSF5, SRSF6, SRSF7, SSH1, ST3GAL5, STARD7, STAT2, STAU1, STC2, STRA6, SULT4A1, SYDE2, SYNE1, SYNGR3, TACC3, TAOK2, TARBP1, TATDN2, TAX1BP3, TBC1D7, TBCC, TBX3, TCAIM, TCF19, TEAD4, TEC, TENT5C, TFAP2A, TGFBRAP1, TGS1, THEM5, TIGAR, TIGD2, TIMM8A, TKTL2, TLE2, TMC7, TMCO2, TMEM151B, TMEM181, TMEM187, TMEM192, TMEM45B, TNFAIP1, TNFAIP3, TNNC1, TPM2, TPSB2, TPT1, TRA2B, TRARG1, TRERF1, TREX1, TRIM21, TRIM35, TRIML1, TRMO, TRMT6, TRMT9B, TRPS1, TRPV2, TRUB2, TSEN54, TSHZ1, TSPAN2, TTN, TUBGCP4, TUG1, TXNDC11, TXNDC17, TXNRD1, TYSND1, TYW2, UBE2J1, UBOX5, UBTF, UGCG, UMPS, URB2, UROC1, USP18, USP3, UTF1, UTP3, VMP1, WDCP, WDR17, WDR33, WDR77, WNT7A, WSB1, WWP1, XBP1, XCR1, XRCC2, YJU2, YTHDF1, YTHDF3, ZBTB17, ZBTB7C, ZBTB9, ZDHHC16, ZFAND5, ZFC3H1, ZFP36L1, ZFYVE1, ZFYVE26, ZMIZ1, ZMYND8, ZNF142, ZNF169, ZNF174, ZNF184, ZNF197, ZNF256, ZNF350, ZNF395, ZNF462, ZNF473, ZNF48, ZNF524, ZNF576, ZNF614, ZNF677, ZNF699, ZNF7, ZNF79, ZNF850, ZNG1B, ZRSR2, ZSCAN12

Column: 12263_2017_559_MOESM2_ESM.xlsx-1_Zinc_gene_lists-Unnamed_8
Genes (93): ACAA2, ACP1, ADORA3, ADRA2B, ANXA8L1, ARHGAP35, BPNT1, CD69, CD8A, CDC42SE1, CDH2, CHODL, CNNM4, COQ10B, COX8A, CPNE5, CRAT, CWF19L2, CXCL13, DES, DIO1, DLEC1, DUSP18, DYNC2H1, EID2, F3, FA2H, FAM110C, FBLL1, FBXO28, FOS, GDF6, GOLPH3L, HLA-DQA1, HOPX, HSPA8, IFIT3, INPP1, IPO7, KRT7, LYSET, MAGT1, MARK1, MT-CO1, MT-CO2, MT1A, MT1F, MT3, MTMR7, MYLK, NCOA4, NDUFB6, NFE2L2, OAS2, OSM, PAK1, PEG10, PI15, PLA2G7, PLEC, PPP1R3G, PSMB11, RGS7BP, RIGI, RNF6, RPL10L, RPS17, S100A4, SCD, SELENOK, SHROOM4, SLC32A1, SLC35A4, SLC38A6, SLC39A4, SMARCA4, SOCS1, STARD8, TENM3, TIMCC, TMEM119, TRIAP1, TSC22D1, TSC22D2, TTL, TUBA1C, TUBA3C, TUBA8, UBFD1, UBXN1, VTCN1, WFDC2, ZFP36L2

Column: 12263_2017_559_MOESM2_ESM.xlsx-1_Zinc_gene_lists-Unnamed_12
Genes (35): ALG1, APCS, BPI, CD59, CLDN7, COX8A, CYRIA, DMBT1, EFNA4, GABRB2, HEPH, INHBB, IWS1, MIX23, MT1A, MT1F, MT3, PKLR, PKMYT1, PPP1R3C, PTCHD3, REG3G, RGS7BP, SENP1, SERPINA6, SFTPD, SH3KBP1, SLC39A4, SPP1, TLR7, TMEM216, TMEM225, TSC22D1, WFDC3, ZNF407

Column: 12263_2017_559_MOESM2_ESM.xlsx-1_Zinc_gene_lists-Unnamed_16
Genes (8): ACTR5, ADGB, CYP3A4, GP2, KIF15, MSH5, SLC2A6, UGT2B17

Column: 12263_2017_559_MOESM2_ESM.xlsx-1_Zinc_gene_lists-Unnamed_20
Genes (11): AIRE, ARHGEF10L, GAA, GSTA1, IGFBP7, MT1A, NKX2-8, PSME3, RPL37A, TFF1, TMEM47

Column: 12263_2017_559_MOESM2_ESM.xlsx-2_Rye_gene_lists-Unnamed_1
Genes (192): ABCA1, ABLIM1, ACTB, ADCK5, AFF2, AHDC1, AHSA1, AKR1C8, ANXA2, ANXA7, ARID4A, ARIH2, ARL6IP4, ASIP, ATP2B1, ATRX, AXL, BAZ2B, BCKDHB, BCLAF1, BPIFA1, BRD1, C11orf71, C4BPB, CAV1, CCER1, CCK, CEND1, CENPF, CEP120, CEP350, CFAP276, CHD1, CHDH, CHST14, CISD1, COPS7A, COQ10A, CREB1, CRISPLD2, DCT, DIPK1A, DMTF1, DMXL1, DOCK1, DOLPP1, DYM, DZIP1, EEF1A1, EPS15L1, ERMARD, ETNK1, ETNK2, FAM186B, FAM204A, FANCI, FASTKD4, FLRT3, FST, FTL, GALP, GGH, GOT1, GPR31, GPX1, HEXA, HIBCH, HNRNPF, HSPH1, ICOSLG, IGF2BP3, IGF2R, INPP5F, ITGB3, ITM2B, KIF21A, KLHL24, LATS2, LEPROT, LGALS1, LGALS8, LGALS9, LIFR, LIPE, LYSMD1, MAD1L1, MAP1A, MAP3K2, MBD3L2, MIMS2, MLF2, MMP23B, MT-CO1, MT-CO2, MTG1, MTR, MUC13, MX1, MYLIP, MYO5C, MZT2B, NAPB, NCK1, NCOA1, NECAP2, NEGR1, NEK2, NELL1, NFAT5, NHEJ1, NINL, NR6A1, OAS2, OR2M2, OSBPL5, OTUB2, PABPN1, PCM1, PDXDC1, PI4KA, PICK1, PLA2G3, PLAGL1, PLTP, POU2AF3, PPP1R8, PRSS36, QSOX2, RARA, RC3H2, RCC2, RCOR3, RFTN2, RICTOR, RIMOC1, RIPPLY1, RNASE4, RPL10, RPL10A, RPL32, RPL5, RPL7, RPLP0, RPS12, RPS13, RPS15, RPS15A, RPS20, RPS21, RPS26, RPS3A, RPS5, RSPH4A, S100A11, SDHAF3, SDHB, SERPINA6, SIT1, SLBP, SLC18A2, SLC25A6, SLC9A5, SMPD4, SNRPC, SPAG8, SPON1, SRPRB, SSX2IP, STS, SUPT20H, SUSD6, TEK, TIMCC, TLN1, TMEM79, TNNI3, TNPO1, TPBG, TPRG1L, TPST2, TRIM23, TSC1, TXNDC5, UROS, UTRN, VHL, WLS, XKR8, ZNF343, ZNF692, ZNF750, ZNRF3

Column: 12263_2017_559_MOESM2_ESM.xlsx-2_Rye_gene_lists-Unnamed_5
Genes (23): ABCA1, ABCG1, ADAP1, ANGPTL4, BHLHE41, CPT1A, DDIT4, DUSP12, FUBP1, GBE1, HEXA, LHX2, MT1A, MUC13, MUC4, NOG, PLIN2, RPS21, SSH1, SSTR1, STC2, TAB2, TNMD

Column: 12263_2017_559_MOESM2_ESM.xlsx-2_Rye_gene_lists-Unnamed_9
Genes (540): ABCA1, ABCE1, ACAP2, ACAT2, ACSL3, ACSL4, ADAM10, AFF4, AGMO, AGO3, AHI1, AHR, AKR1C1, ANKRD12, ANKRD26, ANKRD50, ANLN, ANP32E, AP4E1, APPBP2, APPL1, ARB2A, ARFGEF1, ARHGAP11A, ARHGAP5, ARID2, ARID4A, ARID4B, ARL14EP, ARL6IP4, ARMC5, ASCC3, ASH1L, ASPM, ATAD1, ATAD2B, ATAD5, ATF2, ATM, ATP11B, ATP11C, ATP2B1, ATP2B2, ATP7A, ATRX, B3GALT1, B3GNT5, BAG3, BAZ1A, BAZ2B, BCAT1, BCLAF1, BDP1, BID, BIRC3, BIRC6, BLM, BLOC1S3, BLTP1, BLZF1, BMF, BMPR1A, BORCS5, BPIFA1, BRWD1, BRWD3, BZW1, C21orf91, CACNA2D1, CAND1, CAPZA1, CASP3, CASP8AP2, CCAR1, CCDC91, CCNT2, CCPG1, CCSER2, CD200, CD2AP, CD302, CD84, CDC27, CDK6, CENPC, CENPF, CEP120, CEP128, CEP135, CEP152, CEP290, CEP295, CEP350, CFAP276, CFAP45, CFAP97, CFD, CHD1, CHD9, CHM, CHMP2B, CHORDC1, CIP2A, CITED2, CLGN, CLIP1, CLSPN, CNOT6, COL27A1, COPS2, CP, CPEB2, CPLANE1, CPSF2, CPSF6, CREB1, CRISP3, CSAD, CUL5, CWF19L2, CXCR2, DCLRE1A, DCP2, DCUN1D1, DEK, DENND4A, DENND4C, DEPDC1, DHX29, DHX36, DIAPH2, DIAPH3, DLG1, DLGAP5, DMXL1, DMXL2, DNAJC2, DNM3, DNTTIP2, DPP8, DYM, DYNLT3, ECT2, EEF1A2, EFR3A, EIF2AK2, EIF2S1, EML5, EPHA1, ERO1A, ESCO1, ESF1, ETNK1, EXPH5, FAM199X, FAM204A, FANCM, FBXL3, FEM1C, FGD4, FILIP1L, FKTN, FLRT3, FNIP1, FOXN2, FOXP2, FRS2, FXR1, G2E3, GALNT1, GCLM, GFPT1, GLS, GNAQ, GOLGA4, GPATCH2L, GPD1, GTF2A1, HBS1L, HELLS, HERC4, HIF1A, HLTF, HOOK1, HOOK3, HSPA13, HSPA8, HYCC1, HYCC2, ICE2, IDE, IFIT5, IFT80, IFT81, IGFBP3, IL6ST, INO80D, INTS6, ITGAV, ITSN2, JAK2, JMJD1C, KBTBD3, KCNIP4, KCNMB3, KDM7A, KIF15, KIF18A, KIF20A, KIF21A, KIF2A, KIF5B, KIFAP3, KLHL24, KLHL28, KNL1, KPNA1, KPNA4, KPNA5, KRAS, LARP4, LARP7, LDAH, LDLRAD3, LEO1, LGALS9, LIN7C, LIN9, LMAN1, LMBRD2, LMNA, LNPEP, LPAR6, LPP, LRP6, LRRC40, LUC7L3, LYSMD3, MACC1, MACF1, MAP3K2, MAP3K7, MAPK6, MAPK8, MARCHF7, MBIP, MBNL1, MED13, MFF, MGA, MIB1, MICU3, MIER1, MINDY2, MMP17, MOSPD2, MPHOSPH10, MPHOSPH9, MRE11, MRPS16, MT-ND5, MT-ND6, MTDH, MUC13, MUC4, MX1, MYBL1, MYCBP2, MYLIP, MYO5A, MYO5C, MYO9A, NAA25, NBN, NCKAP1, NCOA7, NDC80, NECTIN3, NEGR1, NEMF, NFAT5, NHLRC2, NIN, NIPBL, NOC3L, NOP14, NPAT, NR1H3, NUF2, OPA1, ORC4, OXR1, PALS1, PANK3, PAPOLG, PARPBP, PBRM1, PCM1, PCMT1, PDCD4, PDS5B, PHACTR2, PHC3, PHF3, PHF6, PHIP, PIK3C3, PJA2, PLA2G4A, PLEKHO1, PLOD2, PLS3, PLXDC2, PNISR, PNN, POLQ, POU2AF3, PPIG, PPIP5K2, PPP1R9A, PPP2R5E, PPP4R2, PPP4R3B, PREPL, PRKAA1, PRKD3, PRPF40A, PSIP1, PSMB4, PSMD12, PTAR1, PTBP3, PTEN, QSER1, RAB11FIP2, RAB8B, RABGAP1L, RAD50, RANBP2, RANBP6, RAPGEF6, RASA2, RASGRP1, RASSF8, RBBP6, RBM25, RBM39, RBP4, RC3H2, REEP3, RESF1, REV1, REV3L, RFTN2, RFX7, RIC1, RICTOR, RIF1, RIOK2, RLF, RNF168, RPL5, RRM2B, RSF1, RTKN2, RUSC2, RYR2, S100A2, SACK1B, SAMD8, SASS6, SBNO1, SCAF11, SCAMP1, SCAPER, SCD, SCEL, SCFD1, SCYL2, SDHA, SDHAF3, SEC62, SECISBP2L, SEMA3C, SERPINB8, SERPINC1, SF3B1, SGK3, SGO1, SGO2, SGTB, SH2D1A, SHOC2, SHPRH, SLC25A3, SLC25A36, SLC2A13, SLC30A7, SLC35A3, SLK, SLTM, SLU7, SMAD2, SMARCA5, SMARCAD1, SMARCB1, SMC2, SMC3, SMC4, SMC6, SMCHD1, SMG1, SNX15, SNX16, SNX4, SOCS4, SOS1, SPAG9, SPINK9, SPOPL, SREK1, SRRD, STAG2, STAM2, STARD4, STK17B, STK38L, STRN, STS, STXBP5, SUCO, SUPT20H, SYNCRIP, SYNE2, TAF2, TAOK1, TBC1D15, TBK1, TBL1XR1, TC2N, TEK, TET2, TFAM, TFRC, TGM2, THAP1, THAP5, TIMP2, TLN1, TLR3, TM6SF1, TMEM106B, TMEM165, TMEM170B, TMF1, TMTC3, TMX3, TNF, TNPO1, TOM1L1, TOP2B, TPM1, TPR, TPT1, TRA2B, TRIM23, TRIM34, TRIM59, TRIP11, TRPM7, TSNAX, TTBK2, TTC14, TUT4, TUT7, TWF1, U2SURP, UACA, UBN2, UBR1, UBR3, UBXN7, UFL1, UGGT2, UGT1A3, UHMK1, UPF2, UPF3B, USP1, USP15, USP16, USP33, USP34, USP44, USP45, USP47, USP8, UTRN, VCPIP1, VPS13A, VPS13B, VPS13C, VPS26A, WAPL, WDHD1, WDR89, WNK3, WWP1, XIAP, XPO1, YTHDC2, ZBED6, ZBTB1, ZBTB10, ZBTB11, ZBTB20, ZBTB33, ZBTB41, ZBTB44, ZC3H15, ZDHHC21, ZFC3H1, ZFX, ZFYVE16, ZHX1, ZMAT3, ZMYM4, ZNF146, ZNF148, ZNF197, ZNF207, ZNF277, ZNF343, ZNF41, ZNF467, ZNF570, ZNF638, ZNF709, ZRANB2, ZRANB3

Column: 12263_2017_559_MOESM2_ESM.xlsx-2_Rye_gene_lists-Unnamed_13
Genes (20): ABCA1, ABI2, ATF3, CPT1A, ELL2, FOLR1, FUBP1, GPR135, INTS6, MAPK6, MMP13, MT1A, MUC13, MUC4, PLIN2, PPIF, PPP1R3B, SSTR1, TRIM34, ZNF331

Column: 12263_2017_559_MOESM2_ESM.xlsx-2_Rye_gene_lists-Unnamed_17
Genes (423): ABLIM1, ACAP2, ACTB, AGMO, AHDC1, AHR, AHSA1, AKR1C1, AKR1C8, AMH, ANKRD26, ANXA2, ANXA7, ANXA8, AP1S3, AP4E1, ARFGEF1, ARHGAP11A, ARHGAP5, ARID2, ARID4A, ARIH2, ARL14, ARPC1B, ASCC3, ASH1L, ASPH, ATAD2B, ATAD5, ATF2, ATM, ATP2B1, ATP5MC3, ATRX, AXL, B3GALT1, BAG3, BAZ1A, BAZ2B, BDP1, BID, BIRC3, BIRC6, BLOC1S3, BLTP1, BMPR1A, BNIP3L, BPIFA1, BRD1, BRWD3, C11orf71, C1S, CACNA2D1, CAMK1, CASP2, CASP8AP2, CAV1, CCAR1, CCER1, CCK, CCNT2, CCPG1, CCSER2, CD163, CD200, CDC27, CEND1, CENPF, CEP152, CEP350, CFD, CHD1, CHD9, CHDH, CHM, CHST14, COL27A1, COMMD6, COPS2, COQ10A, COX6A1, COX7C, CPEB2, CRABP2, CSE1L, CSMD1, DACH1, DCT, DENND4A, DHX29, DHX36, DIAPH2, DIPK1A, DLGAP5, DMTF1, DMXL1, DNTTIP2, DPP8, DSP, DZIP1, EEF1A1, EEF1A2, EEF1G, ENPP4, EPS15L1, ESF1, EXPH5, FAM186B, FANCM, FAU, FBXO31, FILIP1L, FLRT3, FNIP1, FOSB, FOXP2, FRS2, FTH1, FTL, FXR1, G2E3, GALP, GAPDH, GFPT1, GNAQ, GOLGA4, GPATCH2L, GPR135, GPR31, GRN, GTF2I, GZMA, HEXA, HLA-DQA1, HLTF, HOOK1, HOOK3, HYCC2, ICE2, IGF2BP3, IL6ST, IMPACT, INPP5F, ITM2B, JMJD1C, KBTBD11, KCNA10, KCNMB3, KDM6A, KIF15, KIF20A, KIF21A, KIFAP3, KLHL24, KLHL28, KNL1, KPNA5, KRT18, KRT7, KYAT1, LARP4, LDAH, LDHB, LEPROT, LGALS1, LGALS8, LIFR, LILRB3, LMAN1, LMBRD2, LMNA, LNPEP, LPP, LUM, LY9, LYSMD3, MACC1, MAD1L1, MAP3K2, MAP3K7, MAPK6, MBD3L2, MBIP, MBNL1, MBOAT4, MBP, MED13, MFF, MIB1, MIMS2, MMP23B, MT-ATP6, MT-CO1, MT-CO2, MT-CO3, MT-ND6, MTR, MUC4, MYL6, MYO5C, NAPB, NCK1, NCKAP1, NCOA1, NELL1, NEMF, NF1, NHEJ1, NIN, NINL, NIPBL, NME2, NOP14, NPAT, NR1H3, NR6A1, NSUN3, OAZ1, OGT, OPA1, OR2M2, OSBPL7, OTUB2, OTUD4, P2RY6, PBRM1, PCM1, PDS5B, PDXDC1, PEX19, PHACTR2, PHC3, PHF3, PHF6, PHIP, PICK1, PIK3CB, PJA2, PLA2G3, PLAGL1, PMEPA1, POLQ, POU2AF3, PPIA, PPIP5K2, PPP1R8, PPP1R9A, PRPF40A, PRSS36, PSMB4, PTAR1, PTBP3, PTEN, PTMA, QSER1, RAB11FIP2, RACK1, RAD50, RAN, RASA2, RESF1, REV1, REV3L, RICTOR, RIF1, RIMBP2, RIMOC1, RIPOR3, RLBP1, RLF, RPL10, RPL10A, RPL12, RPL14, RPL18, RPL19, RPL22, RPL23, RPL23A, RPL27, RPL29, RPL31, RPL32, RPL36, RPL5, RPL6, RPL7, RPL8, RPLP0, RPLP1, RPS10, RPS12, RPS13, RPS15, RPS15A, RPS17, RPS18, RPS20, RPS21, RPS23, RPS24, RPS26, RPS27A, RPS28, RPS3, RPS3A, RPS4X, RPS5, RPS6, RPSA, RSBN1L, RSPH4A, RTKN2, RUSC2, S100A11, S100A2, S100A6, SBNO1, SCAF11, SCAMP4, SCD, SCFD1, SCG3, SEC62, SEMA3C, SERPINA6, SERPINC1, SETDB2, SGO2, SH2D1A, SHPRH, SIT1, SLC18A2, SLC1A5, SLC25A3, SLC25A6, SLC30A7, SLK, SLTM, SMARCAD1, SMC2, SMC3, SMC4, SMC6, SMG1, SOCS4, SOS1, SPAG11B, SPAG8, SPAG9, SSX2IP, STAG2, STMN2, STPG1, STXBP5, SUCO, SUPT20H, SYNCRIP, SYNE2, TBC1D15, TCF12, TEK, TGM2, THBS1, TIMCC, TKT, TM6SF1, TMEM106B, TMEM170B, TMEM33, TMEM8B, TMSB10, TMTC3, TNNI3, TOP2B, TPBG, TPM1, TPR, TPT1, TRIP11, TRPC3, TRPM7, TSC1, TTC14, TUBA1B, TXNDC16, U2SURP, UACA, UBB, UBE2J1, UBN2, UBR1, UBR3, UFL1, UGT1A3, USP15, USP34, USP45, USP8, VHL, VPS13C, WIF1, WNK3, WWP1, YTHDC2, ZBTB10, ZBTB33, ZBTB37, ZBTB41, ZBTB44, ZC2HC1C, ZDHHC21, ZFC3H1, ZFYVE16, ZNF148, ZNF207, ZNF22, ZNF256, ZNF277, ZNF41, ZNF570, ZNF638, ZNF750

Column: 12263_2017_559_MOESM2_ESM.xlsx-2_Rye_gene_lists-Unnamed_21
Genes (15): ABI2, ADAP1, ANGPTL4, ATF3, DDIT4, ELL2, FOLR1, FUBP1, GBE1, GPR135, LHX2, PLAAT1, TAB2, TNMD, ZFP36L1

Column: 12263_2017_559_MOESM2_ESM.xlsx-2_Rye_gene_lists-Unnamed_25
Genes (221): ABCG5, ACMSD, ACOT13, ACSL3, ADNP, AFG3L2, AGR3, ALG14, ANAPC16, ARL9, ARPC3, ARPP19, ATP6AP2, ATP6V1C1, BEAN1, BEND7, BLOC1S2, BOD1L1, BORCS6, BPNT2, BRD1, C15orf40, C1QTNF5, C4orf33, CALHM2, CAMK1, CARS1, CBR1, CBX3, CCDC27, CCK, CD300A, CDK2, CDR2, CHAF1B, CHD2, CHST2, CLDN2, CLTA, CMC1, CNTRL, COQ2, COX20, CRCP, CRYBG2, CSAD, CSTF3, CTSG, CYP1B1, DARS1, DDRGK1, DDX46, DR1, E2F2, E2F4, E2F6, EDEM1, ELN, ENTPD2, ERCC5, EREG, F2, F3, FAM185A, FTCD, FUBP1, FZD4, GAPVD1, GJB5, GKAP1, GLG1, GNAI1, GNPDA2, GOLM2, GPN1, GPRC5C, GSTA1, GTPBP4, HADH, HBE1, HCCS, HEPACAM, HLA-A, HMGN3, HNRNPAB, HOOK3, HPS6, HRH3, IFT20, IGBP1, IGFBP1, IL15, IL1B, IRAK1BP1, ITGB8, KCNK17, KDSR, LDHD, LRIG3, LYPLAL1, LYSMD3, MAP3K13, MAP9, MARCKSL1, MCOLN2, MCUR1, MED20, MED28, MGST2, MKI67, MMUT, MORC3, MRGBP, MRPL46, MRPS25, MSH4, MT4, MTIF3, MTMR2, MZT1, NDUFAF5, NIT1, NOXO1, NT5C3A, NUDT19, NUDT5, NUP214, NUP35, OPTN, OTUD6B, PARP14, PARP3, PCP4, PDCD10, PDP2, PI4K2B, PIN4, PINLYP, PLCD4, POSTN, PRDM8, PTCD2, PTEN, PTMS, PTPRS, PWP2, RAB1A, RABL3, RAD23B, RARA, RASD1, RBM5, RBPMS, RC3H1, RHOC, RIC8B, RMDN1, RNF19B, RNF208, RNF214, RPL19, RPL37, RPL7L1, RSL24D1, RUVBL1, SEBOX, SGTB, SH3TC1, SHLD2, SLC10A2, SLC26A3, SLC39A13, SLC41A2, SLC51B, SLC68A1, SLC75A1, SNX12, SOCS1, SOCS3, SOST, SPRYD7, SRP9, ST3GAL4, STARD3NL, STMN1, STXBP3, TBCK, TCEANC, TDP2, TFG, TIMP2, TM4SF19, TMEM125, TMEM68, TMEM98, TMTC3, TOR4A, TPP1, TRIM24, TRIML1, TSLIG3B, TTLL3, UBR5, UCHL5, UGT8, UMOD, UPF2, UPP1, UQCRQ, USP45, UTP25, VCP, WNT10A, WRAP73, YTHDC1, ZBTB17, ZFYVE16, ZNF236, ZNF366, ZP3, ZRANB1
